Paper: PMC12699378
Gene lists read by software from the paper's tables and supplementary files (Rummagene). Names were converted to human gene symbols, whatever the organism studied; row order is not kept.

Column: FSN3-13-e71266.nxml-TABLE_1-Gene
Genes (5): GAPDH, GCLM, KEAP1, NFE2L2, FTH1
